Paper: PMC5659726
Source: Rummagene, which extracts columns of genes from supplementary tables. Genes are given as human symbols even where the study used another organism, and not in the table's order.

Column: v1.xml-Table_I-Gene
Genes (6): AXL GAPDH GAS6 MERTK PROS1 TYRO3
